Paper: PMC12041141
Gene lists read by software from the paper's tables and supplementary files (Rummagene). Names were converted to human gene symbols, whatever the organism studied; row order is not kept.

Column: 43032_2024_1695_MOESM2_ESM.xls-Table_S4-Table_S4_Comparative_Analysis_of_Shared_and_Unique_Genes_between_biocarta_pathways_and_T_NK_subset_Unraveling_the_Overlaps_and_Distinctive_Features
Genes (278): CHST12 CARHSP1 RABAC1 LTAP1 PLAAT4 COMMD7 NDUFB7 MAD2L2 AKAP5 HLA-DRB1 NBDY SH2D2A SIRAL2 COMMD3 PDE3B HLA-DMA GBP5 TIGIT EIF3D PKM LIMS1 CD74 HLA-DQB1 CHMP4A TUFM RNPEPL1 ABI3 FAM89B SUSD3 CXCR6 WFDC2 TRABD MICOS13 ISG20 TNFSF10 TMEM208 CISH APOBEC3C CCDC85B S100A8 GSTO1 RNH1 ZNRF1 PSMD4 PLEKHJ1 PRELID1 CLTA CREBZF LAYN PLAAT3 PGAM1 TWF2 CIAO2B SURF4 PSMC5 SMIM7 MRPS12 PARP10 FIBP MT1F PSMD8 HSBP1 SQLE SEPTIN6 CSK TNIP1 SIT1 MXD4 MAP2K2 MPLKIP RASAL3 GZMH ITGB2 ITPA AKT1 TSLIG1 SEPTIN1 IFI27 AP2S1 TLE5 SCAMP2 SRGAP3 TNFRSF9 CYBC1 NCOR2 TAP1 GZMB CCND2 S100A9 C19orf25 TYMP CCL3L1 ITGAE HM13 TKT FKBP2 ENTPD1 CLNS1A PSMB8 IFIT3 BIN1 PPP4C CYTH4 NT5C NCF4 SLC3A2 HAVCR2 SEPTIN9 VAMP5 HLA-DRA OAS1 GBP2 FUT8 PLEKHF1 COPE PRMT1 RBPJ LAP3 CLIC3 GAPDH RBIS CXCL13 MICOS10 SHFL EPSTI1 IFI44L TMEM134 IFI35 PTTG1 TCIRG1 EIF6 KRT86 ISG15 CD63 IKZF2 GYG1 PDCD1 LAIR2 HLA-A MYO1F PIN1 DNPH1 SIRPG CXCR3 IMP3 UBE2L6 RPS6KA1 ITGB7 CTSD FAM174C NOP53 HLA-DPB1 GBP4 CHMP2A PRF1 ID3 DDRGK1 PLSCR1 IFITM3 TNIP2 PSMA1 TRIM69 SEPTIN7 TRAF3IP3 XAF1 SLPI COTL1 BCAS4 PSMC4 MRPL43 OTUB1 RO60 PPP1CA KRT17 IGFLR1 EIF2AK2 ARF5 ANTKMT SAMD9L UBE2I UBE2M NIBAN1 ARHGAP9 HERC5 LAMTOR1 PSMB9 BST2 MRPL51 CHCHD1 RESF1 MRPS15 DGKZ CMIP BATF CARS1 SNF8 MCRIP1 SPATS2L GALM PARK7 COX5A KLRC3 MT-CO2 RSAD2 NDUFS8 MVP NELFCD PSME2 EIF3B TOX IFI44 MDH2 MPG TBC1D10C HLA-DQA1 CTLA4 IRF7 NMI FMNL1 PARP9 KRAS LAMTOR2 TNFRSF18 CTNNB1 IL2RB HLA-DPA1 AURKAIP1 S100A2 AHI1 OGFR ACP5 LY6E RNF187 CD2BP2 IFI6 LDHA CALM3 FABP5 IDH2 FKBP8 FDPS PTPN7 TMC6 APOBEC3G PERP PRDX5 BSG PTPN6 TPI1 VCP MX1 ADRM1 DEF6 SNAP47 OASL SRI TFF3 SSBP4 LIMD2 DPP7 TRAPPC2L ACAP1 DYNLRB1 TXNDC17 NDFIP2 TADA3 GFUS GOLIM4 EIF3I STAT1 GBP1 LAG3 MGAT1 OAS2 RAPGEF1 PUF60 ZEB2 CD82

Column: 43032_2024_1695_MOESM2_ESM.xls-Table_S4-Unnamed_1
Genes (131): CRIP1 NFE2L2 GPR183 PARP8 MAPRE2 RAB11FIP1 RGS2 LDLRAD4 EEF1G IFNG BCAS2 PDCD4 RAB8B AHNAK TNFRSF9 AKAP5 FOS EIF4A1 MT-ND4L SDCBP ZEB2 NAMPT HSPH1 IER5L MIF KRT86 HSPE1 RPL17 KAT6B LCP1 BHLHE40 LAYN JUNB ZFP36L2 MBNL1 PIK3R1 PLEKHA2 RGCC GABARAP PPP1R15A RCAN3 CHD2 LUC7L2 ZFP36 XCL2 DUSP2 SBDS PSMA6 RPL36A HSPB1 NR4A1 PDE4B DUSP1 CLK1 GPR65 DNAJB4 KLRB1 PRKDC XCL1 DDX39B JOSD1 CEMIP2 HSP90AA1 DNAJB1 DNAJA1 METRNL SPTY2D1 HSPD1 TNFAIP3 RORA SLC38A2 ITK SELENOK CXCR4 FOXP1 SIRAL2 PNRC1 AMD1 HIPK1 RGS1 FOSB ZBTB1 CD8B BCL11B REL SMARCE1 IRF2BP2 ZFP36L1 ANXA1 ZFAND5 RPS21 PDE4D HSPA1A IVNS1ABP SLC2A3 MAF TSC22D3 CREM ZFAND2A STAT4 RBM4 SPRY1 HSP90AB1 DDX3X BAG3 H4C3 RPS17 RNASEK DEDD2 GADD45B RANBP2 RNF19A CD69 CDC42EP3 YPEL5 PTGER4 G3BP2 VPS13C SOD2 GPS2 SPTAN1 IER5 CNOT6L ETS1 YWHAZ CCL4 KLF6 RPS26 DOCK2 BTG2 HSPA1B

Column: 43032_2024_1695_MOESM2_ESM.xls-Table_S4-Unnamed_2
Genes (17): PIK3CA CALM2 RELA ADRB2 NOS3 NR3C1 GNAS CALM3 NPPA PIK3CG AKT1 HSP90AA1 PIK3R1 NFKB1 CORIN CALM1 ANXA1

Column: 43032_2024_1695_MOESM2_ESM.xls-Table_S4-Unnamed_3
Genes (14): HLA-A HLA-DRB3 PSMB8 TAP1 PSMB9 HLA-DRA PSMB5 HLA-DRB4 HLA-DRB1 CD74 TAP2 PSMB6 HLA-DRB5 B2M

Column: 43032_2024_1695_MOESM2_ESM.xls-Table_S4-Unnamed_4
Genes (12): CARM1 PRKAR1A PRKAR2B CREB1 RARA PRKACB CREBBP EP300 PRKACG PRKAR2A RXRA PRKAR1B

Column: 43032_2024_1695_MOESM2_ESM.xls-Table_S8-Table_S9_Differential_Gene_Expression_Patterns_in_Pseudotemporal_Trajectory_Analysis_Using_Monocle_2
Genes (2475): OXCT1 DGCR8 TNPO1 ILF2 NCAPG2 POLQ LTA4H RANBP1 CDC20 COA8 PDCD6IP ITGB3BP XRCC6 TRUB2 NMI EXOSC8 LSM5 DNASE1L3 CGGBP1 MRPL49 LYAR TRNAU1AP SLF1 COPE CRYBG1 GPAA1 FCGR3A HNRNPA2B1 SREK1 NUP107 DSC3 HDGFL3 CYP4X1 ORC6 SOST PILRB ARHGAP32 ANXA7 RBM15 ERAL1 STOML1 TMEM230 SFT2D2 IRX3 MRPS25 FAM111A TUFM SYT8 VCP LAMTOR5 TRMT6 DNM1 SLC75A1 SUSD4 TMEM254 ANKRD17 CENPS KHSRP MRPS21 SARAF TOMM70 BRD4 CD82 FKBP1A TSLIG1 CNOT3 TRIP13 RINL CDH1 MTRFR LSM12 KPNA6 CHMP2A DEPDC1 TICRR MICOS13 PIGN ALG5 PLP2 SEM1 TTLL12 CALM3 HENMT1 FBXO27 TRAF7 SAPCD2 DOLPP1 MAF1 BUD23 CDKN2C EIF4G1 ADSS2 SKP2 CDCA8 UNC45A DCTN2 ADAM15 TMEM126A NIPBL FKBP4 CALML3 KIF20A CYCS KEAP1 NHLRC3 DNAJB2 TIMM9 HTATSF1 DENR SNX27 PTGR3 FANCM HSD17B4 ZIC2 EPOR GNG5 YIF1B SPC24 SNF8 PHF19 METTL13 UBE2L6 HEBP2 IMMT AURKA PFDN2 DDX52 NDFIP1 HOXB2 PRPF4 H2AZ1 ETFA NDUFV1 ANP32B PPM1G TACC3 TEX30 RNF17 ZNF706 PSMA7 GSS DDX18 GSTP1 CHPT1 IL20RB IMPA2 PKP4 YWHAE DIAPH3 RBX1 AGL ARF6 FKBP2 SRPK1 PWP1 BABAM1 IDH3A SAP30 COBLL1 TALDO1 SUPT4H1 CKS2 TENT4A CLCA4 DDX42 CEP135 VPS25 AAK1 EML5 ERBB3 MRPL43 MIS18A LTV1 SLC44A5 ANXA8L1 RB1 ECHS1 CCSAP SNRPD3 PDIA4 SPSB3 WBP11 CEP63 BCAS2 ECI1 SELL PGM2 BOP1 PHGDH ADH7 MGST2 PPP1R7 UMPS ATP5MJ TIMM50 RBP1 TIMM10 KIAA0586 LSM4 ATP5PD PPP1R14B SMARCC1 BICD2 CCDC85C ELF1 ATL2 SMTN HNRNPUL1 CCDC186 CAMK2N2 TMSB15A CENPL PTS POMP MRPS26 MAB21L4 HNRNPH3 HMGN2 NUDT15 COQ4 DSG1 GABPB2 ACAD9 FDFT1 ZNF146 FRG1 NAE1 COA1 G2E3 XPOT ECHDC1 SRSF3 USP18 RCOR1 RBM28 SYPL1 CLPTM1 MRTO4 ADI1 CERT1 PSMC1 PLD1 PRADC1 CNTRL SMC6 ATP10B LOX TSNAX TMEM50A BAZ1B NDUFB4 TMX2 TUBA1C GADD45GIP1 AHCYL1 RAB8A VDAC3 EPCAM ADISSP IDI1 WASF2 CEP192 PSRC1 KNL1 C9orf78 USP1 NDUFB10 RABL6 RMP64 RAD23B BLCAP GNB4 ALDH2 UBE2D2 CBX1 DNMT3B PET100 ABLIM1 CHTF8 ESF1 PKP3 ELAC2 MYO3A PRIM2 USP7 PFDN6 USP13 PRR11 METTL5 H4C14 GPR19 MVD MCAM PANK3 EIF4G3 ZNF385A SREBF2 GDI2 FAM120A MRPL36 ARL17A CENPH ENAH FSAF1 ZMPSTE24 IER3IP1 GNG12 ASNSD1 IFI16 PPP6C MED4 PTBP1 SAMHD1 AHCY TMX1 RAD51C WDR83OS SDAD1 PGLS IFT80 KRT6A PCM1 UBE2S CIAO2A SMC4 COX17 SFXN5 AIM2 PSME3IP1 BRMS1 TCEA3 MIIP SNX17 DIAPH1 EIF3I ACO2 C6orf62 SRP72 PTPRF EYA2 CLINT1 BTBD6 CLPTM1L MRPL4 RBM17 ATP6AP2 PCLO KIAA2013 LZIC RPS6KB1 CCNQ CTCFL PCMT1 RBM41 CENPM ORMDL2 OCA2 IFIT1 NOP58 EIF4E SPTBN1 DBT NUMA1 CENPE EBNA1BP2 STOML2 EAPP NUP85 ALG6 OAS2 URI1 SORT1 PSMB3 TTK GCHFR BROX SMARCD2 BRD8 MLF2 SP100 MSMO1 ATP5F1A IFI44L CYP24A1 PRPS2 ECH1 TRIM69 FANCI NDUFAF3 MAP2K2 TMEM167A SCLT1 DCTN3 UFD1 MDM4 ARID1A MEIOB LSM1 ALG3 MDK DCAF11 SRI AARS1 UBE2I TRAPPC2L P4HB CEP20 SNRPB2 HOOK1 PSPC1 TRIAP1 THOC2 CNOT7 TNFSF10 YARS1 ATP5MF PSME3 LSG1 POP7 ATP8B1 TNIP2 DUS1L IFI44 G3BP1 MRPL12 PSMD10 TK1 PSMC6 NDUFA10 ARL1 PPP2R3B HNRNPH2 VTI1B NDUFB7 TIMM17A TBCD DCP2 CKS1B MTFR1 SKA3 GPN3 SCP2 CPNE1 COX20 KARS1 PLGRKT GPSM2 COX19 C5orf34 NDUFAB1 SMIM19 STOM RALBP1 NUDT5 RUMY3 UBXN1 SUCLA2 DCTN1 CAPRIN1 IFT122 TMEM134 TIMM22 USP48 RALGPS2 LEO1 ASF1A NETO2 IL20RA TMCO1 UQCC3 RBM3 TMEM179B NDUFV2 DIPK2A H2AZ2 TXNDC12 TXNL4A DAZAP1 BDP1 KIF21A PPP4R3B NDUFB3 AACS SACK1D CEP57L1 TARS1 H4C2 ERCC6L EMC2 SF3B2 MT-ND5 EXOSC6 SYCP2 KRT36 TBCB HJURP NIP7 RAB18 CSNK2A1 JAG1 DNA2 ZC3H8 TCOF1 EPS8L2 USP16 RRBP1 ADGRE5 H2BC5 GET3 CDC42EP4 TMEM14B SLFN5 WSB1 HADHB GAN CD24 SMARCB1 NMU DBP MYO5C BZW2 ISCU ZHX1 ZC3H7A HMGXB4 KPNA3 SRSF5 AKR7A2 NUP188 TAF7L COPZ1 MZT2B ALOX15 ATP5MK TAP1 CHID1 ATAD5 SKIC8 PARP9 GANAB TRAIP PRTFDC1 KAZN OGA EIF3A NEURL1B MYCBP2 ELOA HDAC1 TIMELESS ZNRD2 MIX23 RRP1B INKA1 BCAP29 FCF1 HMGB2 IQGAP3 PRMT5 ASF1B MTIF2 PGRMC1 ANP32A PTMS HIRIP3 SNRNP40 TMEM250 MRPS16 PSMC5 HYLS1 MTCH2 NENF CAMSAP1 TMX4 ADGRG1 SLC52A2 EIF6 PRKAR1A MFHAS1 H3C4 DENND10 SLC25A24 CMPK1 LGALS7B PSMD6 TRIM7 COPS6 SAMD9 MRPS11 PNN UBE2V2 CKMT1A TOPBP1 WNK1 ROMO1 IFI27L1 FASN PSMC3 ALG14 PHB2 MCUB PLK1 LIN54 FNTA TUBG1 XK IARS2 NCBP2 CEL LAPTM4A IDH3G BAG5 MACROH2A1 SET MRPL51 MTPN MBD2 IFT25 PARPBP NEDD8 PPP1CA CLEC2B NDUFC2 PYURF TMED9 COX8A MFN1 DNAJA2 ATP5PB ATRX GUCD1 CDC42BPB GOT1 RDM1 GGH PPP4C MELK NFATC2IP DBF4 H1-10 MRPL35 REEP4 PITHD1 ECT2 ITSN2 H1-5 MT4 GTSE1 MRPL16 POLR2K SNAPIN PTPA SUMO1 CBX3 RALY STMN1 GAR1 HFE OMA1 KNOP1 PSAT1 LOXL1 BRCC3 ASPM H2BC15 TWF1 NCAPD3 ARHGAP23 CHMP4A HOXB7 CEP89 GINM1 PIGK FOXM1 H3C10 H1-2 TTLL7 PRPSAP1 XRCC1 CENPK JUP ZDHHC2 METTL2A PPA2 SNX24 TTC1 TIPE1 TASOR CDK19 DHX9 TTF1 UQCRC1 PGM2L1 KRT4 IL15 CHEK2 NDUFS2 RHOV ARFGAP3 HNRNPA3 MED10 CENPO PARP1 TSR1 YY1 BUD31 COMMD2 PLEKHJ1 ETFB AFDN HNRNPR TRIP11 KLF3 ARPC5L AMTN DAAM1 YTHDF2 TMEM259 INCENP LAS1L GTF3C5 CAPN2 SNRPA1 CSE1L IRX5 DHRS13 FBXO45 HSD17B10 SLTM CLIP1 ARHGEF35 SLC25A28 SURF2 C1QBP NDUFS1 MAP4 MZT1 ADCY8 VMA21 CCDC34 BLM MAD2L2 TLE5 CASP6 EPN3 MZT2A DCLRE1C TTC9C TSSC4 TUBA1B ITPA GTPBP4 CLOCK PPP2R5E ACSL3 DECR1 CDC42SE1 ATP5MC1 KCNK7 AKR1C3 EWSR1 ARHGAP11A NRGN PSME1 MORF4L2 CCDC47 PLXNA2 FUBP1 ERGIC2 MPZL1 TROAP HNRNPUL2 SEPTIN7 XPO1 HSP90B1 RAD1 SH2D4A OAZ2 C17orf58 SP3 MTFR2 SPICE1 ELOVL1 SELENOT STK24 POLR2H MMAB RSRC1 GLO1 PBRM1 SHCBP1 DTD1 NECTIN4 SSB DCK CHMP5 CES2 AURKB NCAPH2 OAS3 SRSF11 MANF FAR1 BUB1 MRPS34 CTTN UTP14A MRPL52 PRCC KDM2A MAX H2AX STAP2 MUC15 FANCB POLR2J MALSU1 RIGI H3C8 FAF1 LYSMD2 GSPT1 PITPNB RAB10 PRELID1 SSBP3 VMA22 NCAPH LRRC59 EEIG2 NCOA3 ERC1 PRDX4 MBNL1 MRPL9 UBE2A MAZ KCTD9 IFRD2 DBI TSG101 NSMCE1 H2AC12 DDI2 TIMM13 HSPA5 ATP2A2 H3C12 RNF181 LRP8 CISD2 E2F8 CDCA2 TYMS YIF1A LRRC47 TSTD1 BARX2 TXN OCIAD1 CRK CENPQ YTHDC2 ABCC5 TMOD3 NDUFC1 FUT2 GUSB MRPL27 FDPS PHKB CALM2 PDCD2 NSL1 GLTP DHTKD1 DNTTIP2 IFNGR1 RAB25 RPN2 SMC3 RNF26 GRSF1 XRCC4 TIAM1 PTCD3 LSM7 CLPP PTPRA PIN1 DDX60 BCCIP XRN1 FANCD2 SBSN NSD1 PLEKHA5 PUF60 EBP GRK6 NDUFB9 NELFCD MPHOSPH9 HP1BP3 MRPL22 ERGIC3 RUMY1 ATAD2 BRD7 HACL2 COL9A2 VDAC2 HIKESHI RNF126 CSF3R UQCRQ CTCF CWC15 TMEM208 NAPA FAM3B NSRP1 BRCA1 MTLN RBL2 ATP11B MRPL28 SLC1A5 DUOXA1 EIF3D RO60 COX5A NAA20 ESPL1 ADAR EHF VANGL1 CARM1 DDX27 CNPY3 BORA ARHGEF39 BLOC1S3 MIER1 POU2AF3 KATNA1 COQ9 BARD1 HDGF MRPL19 TM9SF3 PPP1R12A MRPL40 TLN1 NOC3L NUP98 SDR9C7 DPY30 SEPTIN10 BUB3 ZCRB1 CAMTA1 LAD1 NUP62 TOP2B HLA-DQA2 SRSF10 MGME1 EEF1AKMT2 ZNG1A PNRC2 PRELID3B WDR12 SNX5 LMAN2 RPS19BP1 KIF4A RIN2 MIDEAS FAT2 FAABTP THRAP3 RAP2B EPSTI1 SLF2 SUGT1 CEP152 AKR1C1 CYRIB H4C3 LY6D TSN LRRC45 PNPT1 CYP4B1 CXCL17 TSPAN13 CHURC1 PHF6 TERF1 KNSTRN RMI1 TTC39A ARV1 ABO PLEKHG3 MAGOH ZNF714 MRPS33 RNF10 KIF18B CTNNA1 SRA1 CEBPG PDCD10 LSM2 LIN9 GLRX3 ALDH9A1 NEXN DOHH TMEM141 IMP3 TRMU COPS5 CYC1 NELFE NDUFS3 H4C15 USP14 PRPF6 RRM1 KIF22 CARD18 FABP5 FAM50A PRDX3 PPID ARSD MRPS5 TSFM ELP4 TXNDC9 CMC2 NDUFA5 HAGH TMEM138 SF3A2 MRPS10 PRDX6 UHMK1 BRMS1L HMGN5 COPS7A PLPP2 TPD52 EFR3A CCDC15 ARPC2 ODF2L SLC25A11 RAD51AP1 UQCC2 HOXA9 UBXN7 DESI2 MARVELD2 PRKDC AGPS ZDHHC5 HAT1 RDH11 FEN1 LARP1 TPRKB ARHGAP19 PRDX1 PFDN4 KDELR1 PDIK1L CBFB C1orf35 XRN2 SRGAP2B RPN1 LCN2 RNF7 GIPC1 SBNO1 MAN1A2 SREBF1 AP3D1 UBQLN1 CEP57 ZNF185 EZH2 CASK CENPF CCAR1 UBE2K A2ML1 RIPPLY3 CSNK1A1 SCPEP1 H2BC26 NDUFB11 KIFC1 COPS3 DDX21 HADHA SUCLG2 EIF5A MRPL57 NOC2L NSFL1C MIB2 NDUFS5 H2BC17 DDX11 ENDOG SRSF9 TAX1BP1 APOLD1 TM9SF2 PPP2R5C UBE2E3 RBM8A NAA38 USP9X NHSL3 NKTR CHCHD5 ACYP1 CDC123 TMEM160 LSM8 SLC38A1 MEAF6 CHRAC1 BSPRY AGA GINS1 TIMM23 POU2F1 DNAJC19 BCAP31 CDKN3 ERI2 CCL17 HMGCR ANP32E TRMT112 TPGS2 GNG4 ARPP19 UBA1 HSDL2 C2orf69 PADI3 PGP HRAS MICB OXA1L UPF3B VPS35 EIF5 NANS CSRP2 SSU72 PSMG1 NSMCE4A UBAC1 OIP5 SUPT16H ARID4B RUVBL2 CIT IQSEC3 EFCAB11 CENPU NFYB PSMD14 NAA15 CPSF2 CHTOP POLR2B PTP4A2 MPHOSPH10 RCCD1 PSMB4 NUTF2 CDK5RAP2 ANLN SURF1 PSMA4 YDJC H2AC4 MRPL32 ASAH1 RFC3 RRP1 SH3GLB2 NSDHL DUSP11 DDX46 LYPLAL1 ATXN3 OGFRL1 THEM6 RTCB MPHOSPH6 TXNDC17 CDK16 MGST1 TM2D2 DCTN6 MRPS18C COQ2 ERP29 IRF2BPL DHFR ZWINT TPX2 DPM1 TIMMDC1 NUP50 GGT6 PRPF38B ASAP1 LRATD1 ZDHHC12 VPS26A ATP5IF1 ITGB1BP1 ZFR STXBP3 COPB2 TRIM59 BRIP1 POLR2F LMO7 DNAJC7 LTAP1 GAS2L3 RAB1B DEGS2 ARL8B INAVA MVK CENPX DBF4B EIF5B MRPS23 UBA5 KRT16 ZNF770 CYP4F3 OS9 CDK1 HK1 SIDT1 SERBP1 TRIR SHMT2 H2AC14 SSR3 LUC7L3 CEP44 POC5 MAPK13 NUSAP1 GNB1 LAMTOR2 MIS18BP1 PRPF31 HNRNPD CD247 HMGB3 NCCRP1 CDK2AP2 EPHX2 GLOD4 CCDC88A ZKSCAN1 IK NOL8 MRPL21 GEN1 H1-0 NRM RBBP7 NIBAN1 MSRA LMNB2 COA6 TMEM79 PTTG1IP SHMT1 RNPEP DNAJC2 H2AC11 PITX1 NDUFA9 RUMY4 DHRS4 NCOA6 ATRAID MAGEF1 SRRT MGMT CILK1 SUN2 SRGAP2 IRAK1 HTATIP2 TMEM60 GHITM RAB22A KCNK6 TBL1X SLIRP DTX3L CBR3 PSMB9 SELENOF FYTTD1 ASPG TMED2 PSMA2 DNAJB11 DEK TLCD4 MRPL15 OSTF1 STK17B RNF168 SGO1 NDUFS8 PNPO FNBP4 PDCD5 EMC9 METTL4 RABL3 BABAM2 USO1 ETF1 TARDBP HERC5 TDG ZNF652 VAV3 COPS4 ORMDL1 RDX TIMM17B BTF3L4 DHX29 TASOR2 ATP10D NME6 VBP1 VGLL1 PRKX ESRP1 POLD3 FBXO22 SRP19 NDUFA12 RMDN1 SNRPC TUBB6 SAR1B NOL11 PRRG4 COCH TMEM203 POLR2E PSMA5 CASP7 NOTCH3 P2RY1 RRP7A ADNP STIP1 SRPRB ZGRF1 TRIM16 PDZD11 GPX2 RNFT2 CKMT1B PDCL3 NDUFS7 PLIN3 SFPQ SMC2 EEA1 ARHGAP4 NUDT21 TMPO DDOST LARP7 CCNB1 BCL2L12 POLR3G MRPL47 NDC80 HNRNPL RHOA PIH1D1 HDDC2 IGF2BP3 RER1 SSR1 GSDMC AGPAT5 PA2G4 IMMP1L OSBPL3 AUNIP FBXO43 CEP350 ROCK1 GMPPB DNAJC8 RNF145 NAA10 SHISA5 NIPA2 TAF15 DR1 TIMM8B CDC25B SYCE1 MRPL39 KRT24 SLC35B1 NDC1 CCDC77 SENP5 POLE3 SEPTIN11 PHLDA3 BAZ1A DCAF7 C21orf58 PRPF38A RIT1 TAF11 ANXA4 LRP10 AP2M1 CD36 FBXO5 GTPBP6 ARHGAP33 TNPO2 KPNA4 RHEBL1 LBR MDH2 GPR15LG MCTS1 PITPNM3 DSCC1 SOX21 CREG1 SNRNP25 TPD52L1 RPF1 IGSF3 TMBIM6 INO80D MTHFD2 PSMA3 DYNC2I2 ATP5MC3 ADH1C NDUFB6 LLPH BAX SNU13 HINT2 IPO9 SNW1 STMP1 CCDC25 ASCC3 REXO2 MMADHC TDP1 ALDH16A1 DDB1 NEMF BCL7C MPDU1 GPATCH4 F12 METTL8 GABRQ SRSF4 RNF114 C12orf75 HADH CEP78 EBAG9 SLCO3A1 CCT3 NAXE PTPMT1 GFUS VDAC1 CD58 HROB SNRPB PCP4L1 COMMD7 OPA1 DAP3 KIF2C ISCA2 ACP6 EIF2AK2 MRPL24 TMEM14C ATP13A4 SF3B3 CDCA4 PKNOX1 MICOS10 NCKAP1 NR2F6 FBXW2 RPA2 CCDC190 RNF115 CEP70 GLRX5 H2AC21 EIF2AK1 H2BC13 SPG7 SHFL BRK1 MRPL37 SPAG5 CDK11B KIF23 INO80 TRAPPC1 CDCA5 RPL7L1 CES1 SELENOS RANGAP1 TNK2 ATP5PO GBP1 ERG28 APMAP TFAP2A NFE2L2 FAIM DSG2 TMEM14A PARL CEBPZOS PSMB5 FZD6 ARPC5 H2AC13 COA3 SOX2 SDF4 FIRRM BTN3A3 EIF2S1 CMAS NUP93 TSLIG3A MAVS PABPN1 LAMTOR1 NARS1 CENPA ALDH7A1 NCAPD2 AK6 REEP5 ACAP3 ISOC2 PRMT1 PPCS MRPS15 TM7SF3 PRMT2 NUDT1 GNPTAB ERH FAM174C NDUFA6 SEPTIN6 TAF10 MRPL3 CDC25C ARF1 PAK4 AIDA AMN NRBP1 TECR H2AC6 STIL ZNF883 MRPS9 NIBAN2 MCCC2 CWH43 ITPR2 SNRPF SSNA1 DGCR6L MRPL55 LYRM2 TUBB TMEM33 ALDH3A1 MTIF3 KRI1 SNUPN ADK GRHL1 NDUFV3 HAX1 DDX1 SOAT1 SEPHS1 ACTR3 INTS10 HSPA9 ATP6V0B TTF2 DTYMK AKR1B10 AHCTF1 LAP3 PTGES2 PSME2 KIF15 MAGT1 BRCA2 KIF24 CDKN1B ZC3H18 SRP9 PCNT CDC42 VRK1 ADGRL2 COMTD1 NONO COX7B CCNF LSM14A NHERF1 AKR1C2 EIF3K TOP2A BLOC1S1 EIF2S2 TSR2 H2AC8 SRSF1 MTA1 CEP128 NDUFA2 SPTSSB FIBP PBDC1 TXNL1 BLOC1S2 KRT13 TRAPPC3 ELOB SMARCA4 AGTRAP RAB27B FKBP3 ANAPC7 DDIAS PSMD13 PAK1IP1 H4C1 EIF3M RAB14 ZNF326 NAP1L4 LYPD5 PSMD9 DEPDC1B CUL4A TAF7 DYRK2 CHD4 SURF4 HACD2 TRAP1 NEXMIF CBR1 PAFAH1B3 NUBP2 SPA17 SLC44A2 HMGN1 EXOSC1 H2BC11 SP110 THOP1 RARS1 GTF3A RALA CPSF6 HDAC2 SERPINB12 RNASEH2B KRT6B SYTL1 MOB4 HERC2 CCNB2 MRPL42 RWDD4 UBE2N HACD3 NIFK MND1 ATG3 PRXL2A NEIL3 NSMCE2 HECTD1 NAA50 MRPS12 HUWE1 TSEN34 NEFH ZCCHC17 SNX6 ANAPC15 RAE1 TMPRSS11D SSRP1 BUB1B KCTD3 STAG1 SLC25A5 SPEN SGPL1 GOSR1 COPB1 ASXL1 SPINT2 FH CRAT PIR RUMY2 PSMG2 HOXA5 SEC31A EMC8 CEP55 EIF4E2 ZWILCH MXD3 MKI67 C19orf53 CPAP PSMA1 DNAJC9 RELCH MOV10 SKA1 PIN4 UQCRFS1 CIAO2B TKT LRRCC1 DGUOK CCT7 UBE2M LMNA RECQL4 RCC2 SLC25A3 PSMD11 CNOT1 NUP37 MRPL13 UVSSA WDR43 TMBIM4 MASTL PTPN13 KIF14 TAF12 KBTBD2 CEP250 ZNF207 CLCN3 ENY2 UCHL3 KPNA2 M6PR OXR1 FZR1 ARMC1 PARP14 BANF1 GTF2A2 RAB13 SPCS1 H2AC16 APH1A NQO1 ANKRD11 FGFR3 OLFM4 TRMT61A RAB11A YES1 STK3 NRDC MRPS18B RCC1 HS6ST2 H4C8 COX6A1 HMGB1 DKC1 PIK3CA LYLDT1 JPT1 CCNA2 ZFC3H1 LACTB2 UBA2 POP4 RIOK1 S100A16 DPYD TOX4 PDHB CDCA3 GKN1 KGD4 ANAPC5 RAMAC UTP6 PDS5B MRFAP1 ZNF518A LMF2 DICER1 DYNC1I2 ARPC1A EIF2B5 CRACDL PCBD2 PAIP1 EIF4G2 C9orf40 HSPA4L CKAP2 PSENEN PLEKHB2 SCAPER DHX15 TUBB4B H2BC18 VPS36 H3C7 SASS6 SYK BIRC5 DHX36 MVB12A MRPS35 TMED5 CSDE1 UCHL5 HNRNPF UFC1 HSD17B12 NOL7 JTB MRPL2 ARHGAP35 CCT8 TPM3 FARSB CENPI ATP5F1B PPL LARS1 MNS1 AURKAIP1 CCDC18 PIF1 MTSS1 KIF18A GNAI3 GGNBP2 PDCD6 GID8 NUP205 H2BC21 MTX1 IDH1 RBM42 POR TAF9 PSMD8 AMMECR1 ADD3 PSMB8 HLA-F CBX5 RPP30 CKAP5 NGB CNTROB TEDC1 METTL9 SRP68 EMP2 KRTCAP2 UACA CACUL1 SEC11C RAB5IF RPS6KB2 KMT5A SMIM7 ZNF106 RBM26 ARF5 TMEM9B RAB2A TMEM106C HIBCH MPC1 RTF1 GMNN TOP1 RAD54B DYNC1H1 UBXN4 BRI3BP RDH12 NEK2 ABCE1 FIGNL1 SLAIN2 RB1CC1 LSM6 NPTN YWHAG S100A11 SNRPD1 CLTC SPDL1 UQCRH TMEM238 NCAPG TUBD1 ADH5 RTF2 FMO2 PSMD4 STRAP H2AC17 RCN2 HLTF YWHAH DMAC2L ACTR1A ZDHHC20 UQCRC2 ADRM1 CENPW IDH3B USP5 TMPRSS11E TXN2 LY6K EPRS1 H1-4 KIF11 SAC3D1 EIF4H THOC3 MRPL20 GMPS SMCHD1 TPR GPBP1L1 EEF1E1 TMEM87A PPP1CC NECTIN1 RTKN2 UPF3A PMF1 EGFL6 PDHA1 NLRP7 TOMM40 OTUB1 BTN3A2 ANAPC11 DDT PSMB6 ARHGAP11B MRTFB FDXR SNRPA PDAP1 CKAP2L NFATC3 H2BC9 GRB2 ABHD12 ESCO2 PNO1 KRR1 MOB1A LETM1 NME1 MPC2 ZNF148 CIP2A C1D E2F2 PAK2 HOXB5 GOT2 EMC4 MARK2 DNAJC21 MRPL50 POP5 MTCL2 SMS TRIOBP SYNCRIP ATP5F1C UTP11 PSMD7 RBM25 PIMREG TMTC3 MDH1 HMMR PTBP3 SMARCA5 CSNK2A2 NET1 BMPR2 SMIM5 SMC1A CEP97 MCM8 PAXX DENND1B PSMF1 ACAT2 TOMM22 CCDC14 CMSS1 RNF167 RNH1 NDUFB8 SEPHS2 PHF20L1 RRM2 TELO2 NUF2 TRIM28 TMPRSS11A H2AC20 EIF5AL1 PRC1 TMEM71 FUNDC1 RAN NKPD1 ZSCAN16 H3C11 MED30 COMMD4 UBE2T RAB21 SLC25A10 JPT2 C5 AUP1 TOR1AIP2 NDE1 SIRT7 HOXA7 WDR62 YBX2 ARPC4 UBALD2 RDH16 DERL1 SLC71A2 GORASP2 HMGN3 CLPX IWS1 GET1 MBD4 CCT5 KCTD1 PSMB1 FABP4 RTN3 TBC1D31 LSP1 FANCA NUDC AKR1A1 SPC25 UBE2G2 SPCS3 AIMP1 PSMD1 WDR77 SRD5A1 RPL39L CDK5RAP3 SRGAP2C UCP2 PKMYT1 PABIR2 ZRANB2 ENSA CCT2 FMR1 CENPN NTPCR ZMYM1 GK QSER1 NUP155 EI24 NDUFB5 NSD3 NUP42 SCAF11 PGD RAPGEFL1 SKA2 HINT3 CAPZB SDHB RAD21 AP1B1 MTDH OLA1 TACSTD2 SS18 PAX6 HLA-DMA MAD2L1 RNASEH2A DNAJC1 CCT6A USP47 NOL10 NAAA GTF2A1 OSBP UBE2L3 RPA1 MESD SRFBP1 RNF212 XRCC5 RHNO1 GLA SYNM ASNS PSMD3 UBE2C TRIM22 CAPZA1 PANK1 RBMX DNAJC15 C18orf54 NDUFAF8 SRSF2 RNF5 VSIG10L2 PPIG RHEB CALML5 GTF3C6 SCRIB RBM47 DDX54 GIGYF2 CNBP AFG3L2 HES2 ELAVL1 UCHL1 RBIS CCNL2 BBOX1 VPS28 SEC13 MED8 ZMAT2 DLGAP5 DDRGK1 LMNB1 ANXA8 PXMP4 EVPL BDKRB2 PSIP1 SUCLG1 ARL6IP1 ENOSF1 CIAPIN1 DLD ALYREF PTGES3 DAD1 MRPL17 SUV39H1 MAPRE1 POLR2G UBE2J2 PCLAF TCERG1 TJP1 CENPP ARPC3 ELOC EMD IDH2 EMC6 SNRPG TMEM237 SSR2 TAP2 S100A8 POLH KIF20B SEC11A PRRC2A RAB5C RACGAP1 CAPNS2 NEMP1 ODF2 CLEC7A SPTLC1 KYAT3 UBE2E1 EME1 VPS29 CLEC2A STAT1 GAS2L1 CTSS PHF20 TUBA4A OASL TIPRL CHCHD1 SQLE MLEC UBP1 STAG3 NIPAL2 EFCAB14 NDUFA3 MEAK7 SCN2A RNPS1 NAV2 CKLF ANKRD36B BCAT2 SGO2 TXLNA CORO1B ABHD2 EPHX1 PCYT2 DSN1 PRPF40A CCT4 NUCKS1 BRIX1 ACTL6A H1-3 JADE1 RAET1E MRPL23 POC1A FRMD6 MRPS14 NOP56 HSPA4 PSMD2 TIMCC ILF3 APOL6 RUVBL1 RTL6 PTTG1 RAD23A PPP1R14A NFYC DCXR PHIP CENPC BPTF CNIH2 EIF3J NEDD1 AAMP POGZ SETD5 PRKAR2A RTRAF KIF2A ZC3H15 CHCHD2 MRPL54 ACTR2 PARP2 H2AJ CLCA2 GNB2 SEPTIN9 U2SURP GPR87 GOLGA2 RGS12 SAMD9L SACK1H LSM3 PPIL1 SF3A3 CDKN2D IMP4 CNIH4 HMX2 MRPL46 SAE1 DZIP3 NHP2 ACTR10 TCHH SUDS3 PLK4 TMEM183A SNRNP200 NUDCD2 TBL1XR1 LRIF1 VPS4B MX1 METAP1 GBP5 NCOR1 SMNDC1 CDC27 NIPSNAP3A YWHAB PIDD1 MCUR1 PSMB2 GSTM3 ACP1 UFL1 AP3M1 MTX2 CCDC150 CAPN1 OSTC XAF1 GALNT7 BOLA3 DDX39A SNRPE HNRNPM ZFYVE21 PSMC2 KPNB1 OR2B6 EMC7 FAM110A COA4 MRPS22 PPP2CA SCNN1A CHMP4B PHB1 USF2 ZNF165 PSORS1C2 UNC50 IARS1 DYNLL1 PSMB7 CINP APOBEC3B PRDX2 GFM1 SSBP1 MRPS7 NOTCH2 NCBP2AS2 LRR1 ME1 NSD2 PPIH SDHC SZRD1 CAPG KHDRBS1 COASY RFC5 RPL26L1 LARP4 DENND11 SH3GLB1 TMEM126B ATP5PF H3C2 PSMD12 DCAF13 KIF5B HMG20B MAGOHB TMEM65 H1-1 CEP295 PMVK STT3B MRPL58 PBK GPS1 MORC4 PHF14 STK11 S100A7 AKR1B1 SPAG7 SUZ12 AIMP2 IFIT3 PRPF8 S100A9 AOPEP H2BC3

Column: 43032_2024_1695_MOESM2_ESM.xls-Table_S10-Table_10_Intersecting_Genes_Identified_Among_ATAC-seq_Peaks_Upregulated_Genes_and_Known_Transcription_Factors_TFs
Genes (95): ELF1 ADNP ZNF706 TERF1 ZNF165 YY1 ZHX1 HOXB5 AHCTF1 SP100 PKNOX1 HMGXB4 CAMTA1 MAF1 HOXB7 MAZ KHSRP CNBP MAX CTCF TFAP2A HMG20B HMGB3 STAT1 TOX4 GTF3A SREBF2 HMGB1 ZNF714 ZNF385A NFATC3 MXD3 TAX1BP1 ZNF207 DNAJC2 MBD2 SSRP1 CLOCK MIS18BP1 SREBF1 ZNF326 SP3 GRHL1 PAX6 USF2 GABPB2 PITX1 ARID1A YBX2 EHF NR2F6 FOXM1 ZKSCAN1 SMARCC1 NFE2L2 NFYB ZNF770 NFYC DNAJC1 NSD2 GPBP1L1 KLF3 MTA1 IRX5 ZNF652 SFPQ IRX3 BARX2 HMX2 CBFB SP110 SOX21 ZSCAN16 ZNF148 PBRM1 RCOR1 HOXA5 ZNF146 POU2F1 CEBPG CSDE1 E2F8 HES2 HOXA9 NCOR1 MIER1 MBD4 HMGB2 SOX2 HOXA7 DBP UBP1 ARID4B ZIC2 E2F2
